Paper: PMC8618218
Gene lists read by software from the paper's tables and supplementary files (Rummagene). Names were converted to human gene symbols, whatever the organism studied; row order is not kept.

Column: ijms-22-12227.nxml--ERAD_Substrate
Caption: involved in many rare diseases including other lysosomal storage disorders are degraded by ERAD (**Table 1**)  ERAD-dependent degradation of responsible proteins in hereditary diseasesGCaseα-Gal AHexA (α subunit)CFTRAQP2rhodopsinvanin-1ABCA4PMP22NKCC2POMC
Genes (7): ABCA4, AQP2, CFTR, PMP22, POMC, RHO, SLC12A1
